Paper: PMC10223093
Gene lists read by software from the paper's tables and supplementary files (Rummagene). Names were converted to human gene symbols, whatever the organism studied; row order is not kept.

Column: life-13-01191.nxml--Nav
Caption: by themselves not necessarily imply the presence of neurodevelopmental problems, autism or neurodegenerative phenotypes (**Table 1**)  List of the main neurological and neurodegenerative diseases correlated with Nav channel dysfunctionsSCN1AFamilial hemiplegic migraineSCN2ASCN3ASCN4ASCN5ASCN7ASCN8ASCN10A
Genes (7): SCN10A, SCN1A, SCN2A, SCN3A, SCN4A, SCN5A, SCN8A
